Paper: PMC6056925
Gene lists read by software from the paper's tables and supplementary files (Rummagene). Names were converted to human gene symbols, whatever the organism studied; row order is not kept.

Column: 12967_2018_1586_MOESM3_ESM.xls-Sheet1-Module_1
Caption: of MGN-related publications due to their important and diverse roles in MGN (Additional file **3**)  Additional file 3: Table S3. Verified MGN-associated genes in pubmed
Genes (56): ABL1 AKT1 APOB APP BCAR1 BCR BRAF CBL CCR5 CD44 CD5 CD79A CD79B CFHR1 CSF3R CUL4A EIF6 EP300 FES FLT1 FOXO3 FYN HCK HDAC4 HSPA8 IGF1 IL4R INPP5D ITGB3 JAK2 KDR KIT LBP LYN MAP2K1 MAP3K5 MAPK8 MST1R PAK1 PIK3R1 PLCG1 PSEN1 PTK2 PTPN11 PTPN6 SOCS1 SOCS3 SOS1 SRC STAT1 STAT3 TGFBR2 TNFRSF1A VAV2 WAS ZAP70

Column: 12967_2018_1586_MOESM2_ESM.xlsx-Sheet1-gene
Caption: data, we discover diverse number of differential genes in all the modules. We find **2**  Additional file 2: Table S2. The differential expression details of all genes in five modules
Genes (84): AKT1 APOA1 APP BCR BRAF CBL CCR5 CD22 CD2AP CD44 CD5 CD79A CD79B CDK5 CDKN1B COL4A3 COL4A5 COL4A6 CSF2RB CSF3R CUL4A EGFR EIF6 ENG EP300 EPB41 FES FLT1 FOXO3 FYN HCK HDAC4 HRAS HSPA8 IGF1R IL2RB IL4R INPP5D INSR IRS2 ITGB3 JAK2 JAK3 KDR KHDRBS1 KIT LBP LYN MAP2K1 MAP3K5 MAPK8 MAPK8IP2 MMP9 MST1R MYOD1 PAK1 PIK3R1 PLCG1 PRKCA PRKCB PSEN1 PTK2 PTPN11 PTPN12 PTPN6 RASA1 RRAD SH2B2 SOCS1 SOCS3 SOS1 SRC STAT1 STAT3 STAT5A STAT5B STMN1 TGFBR2 TNFRSF1A TPD52L1 VAV2 WAS YWHAZ ZAP70

Column: 12967_2018_1586_MOESM2_ESM.xlsx-Sheet2-APOA1
Caption: data, we discover diverse number of differential genes in all the modules. We find **2**  Additional file 2: Table S2. The differential expression details of all genes in five modules
Genes (5): CDKN1B CUL4A HSPA8 LBP STMN1
